Gene lists read by software from the paper's tables and supplementary files (Rummagene). Names were converted to human gene symbols, whatever the organism studied; row order is not kept.

Genes (766): AASS, ABCA12, ABCD3, ABTB3, ACADL, ACYP1, ADAMTS19, ADCY1, ADGRF4, ADGRG2, ADGRG6, ADGRV1, ADIPOR2, AEBP2, AFF3, AJUBA, AKAP12, AMACR, AMIGO2, ANK2, ANK3, ANKH, ANKIB1, ANP32E, ANXA1, ANXA11, APBB2, APOBEC3B, APOL2, APOLD1, ARHGAP11A, ARHGAP19, ARHGAP29, ARHGEF6, ARID5B, ARL15, ARL6, ARMCX1, ARMCX2, ARNT2, ARSK, ASB9, ASCL2, ASPH, ASPHD2, ATP10D, ATP13A3, ATP2C1, ATP9A, ATXN1, AURKA, B4GALT1, B9D1, BACE1, BACE2, BATF2, BAZ1B, BBS9, BCAS4, BCL2, BCL2L12, BCL3, BET1, BEX2, BID, BMERB1, BMPR1B, BMPR2, BORA, BRD9, BTBD7, BTG3, C18orf54, C1orf115, C3orf52, C4orf33, C5, C5orf22, C5orf34, CA12, CA2, CA8, CABLES1, CACHD1, CACNA1D, CALML5, CAMK2B, CANX, CAP2, CASD1, CCDC127, CCDC86, CCDC88C, CCN2, CCNA2, CCNB2, CCPG1, CCT5, CD22, CD36, CD44, CD55, CD59, CDC14B, CDC25C, CDCA8, CDK13, CDK5RAP2, CDKN1A, CDKN1B, CDKN2B, CDSN, CEBPG, CENPA, CENPF, CENPH, CENPK, CENPM, CENPQ, CENPU, CEP55, CERK, CHAC1, CHEK1, CHFR, CHN2, CHST11, CHST7, CHTF18, CIT, CITED2, CKAP2L, CLCA2, CLCN4, CLDN1, CLDN12, CLDN23, CLDN4, CLMN, CLPTM1L, CLU, CMBL, COL12A1, COL4A3, COL4A4, COL4A5, COL4A6, COL5A1, COTL1, CPE, CPT1C, CRACD, CRISPLD1, CROT, CRTAP, CSGALNACT1, CSRP1, CSTA, CSTF2T, CTH, CTNND2, CTSC, CTSO, CXADR, CXCL12, CYB561, CYB5D1, CYB5R1, CYBRD1, CYFIP2, CYP1B1, CYP4B1, CYP4V2, CYP51A1, CYRIB, DACH1, DAP, DBF4, DBN1, DCLK1, DCLRE1B, DCPH1, DDX11, DDX5, DDX60, DEGS1, DENND2C, DEPDC1B, DERA, DIDO1, DIS3L2, DLL1, DLX2, DNAJC21, DOCK10, DOCK8, DPY19L1, DPYD, DROSHA, DSC2, DUSP16, DUSP2, DUSP3, DUSP6, DYNC1I1, DYRK4, DZANK1, DZIP3, EEF1A2, EEF1AKMT2, EFNB2, EFS, EGLN3, EGR2, EIF2AK4, EIF4EBP1, EIF5, ELAPOR1, ELAPOR2, ELF4, ELF5, ELK3, ELL2, ELOVL2, EMCN, ENPP5, ENTPD3, EOGT, EPAS1, EPB41L1, EPB41L2, EPB41L4A, EPHA1, EPHA4, EPHA7, ESR1, ETV5, EXOSC8, EYA2, EYA4, F2RL1, FAAP24, FADS1, FAM234B, FAM43A, FANCD2, FBN2, FBXO41, FBXO5, FBXO6, FDFT1, FEZ1, FGF13, FKBP14, FLT3, FNIP2, FOSL2, FOXC1, FOXM1, FOXO1, FPGT, FRK, FRMD7, FRY, FSIP1, FYN, FZD1, FZD7, FZD8, GAB2, GABBR2, GALC, GALNT6, GATA4, GATAD1, GBP3, GCFC2, GCLM, GCNT1, GFPT1, GFRA1, GFUS, GGT6, GIT2, GLDN, GLI3, GNB4, GOLM1, GOLPH3, GPC6, GPNMB, GPR137B, GPR158, GPRC5A, GPT2, GPX3, GRAMD1C, GRAMD2B, GREB1, GRK6, GSAP, GTPBP10, GULP1, H1-10, H2AJ, H2BC21, H2BC5, HACD4, HASPIN, HCFC2, HDGFL3, HDLBP, HELZ2, HERPUD2, HHIPL2, HIP1, HIPK1, HJURP, HLA-C, HLA-E, HMGB1, HMGB2, HOXB6, HSD17B1, ICE1, IDI1, IDS, IER3, IFI44L, IFIT1, IFNB1, IFRD1, IGF1R, IGFBP4, IL15, IL20, INTU, IQGAP3, IRF6, IRF9, IRS2, IRX2, IRX4, ITFG2, ITGA6, ITGAE, ITPR1, JAG1, JAZF1, JPH1, JPH3, JUP, KBTBD2, KBTBD8, KCNE4, KCNH7, KCNJ3, KCNK5, KCTD12, KCTD6, KDELR1, KIAA0513, KIF11, KIF14, KIF15, KIF23, KIF4A, KIF5C, KITLG, KL, KLF6, KMO, KMT2A, KNL1, KRT80, L1CAM, LACC1, LAD1, LAMP2, LAT2, LDLR, LDLRAD4, LEPR, LGALSL, LGMN, LHFPL6, LIMCH1, LMLN, LMTK2, LOXL2, LPCAT1, LPCAT2, LSM5, LTAP1, LYN, LYPD1, MAFB, MAGEE1, MAGI2, MAGOHB, MALL, MAN1A1, MAN1C1, MAN2A1, MAP1B, MAP3K20, MAPRE2, MAST4, MATCAP2, MBD2, MBP, MCM10, MED13L, MED24, MEIS2, MELTF, METTL21A, METTL4, MGAT4A, MGLL, MGP, MICALL2, MID2, MIS18A, MKI67, MNS1, MOCS3, MPLKIP, MPPED2, MRPL49, MSX2, MTERF1, MTHFD2, MTRR, MUC20, MXD1, MYADM, MYBL2, MYLK, MYO10, N4BP3, NAP1L3, NAT14, NAV1, NBPF3, NCAPD2, NCAPG, NCAPH, NDE1, NDRG1, NEK2, NEK6, NFIA, NGEF, NHERF1, NLRC5, NMU, NOG, NPNT, NPY1R, NPY5R, NR2F2, NR3C1, NR4A3, NRBF2, NRG2, NSD2, NSUN2, NT5C3A, NTN1, NTRK2, NUAK1, NUDT1, NUDT7, NUF2, NUFIP2, NUPR1, OAS2, OASL, OLFML2A, OLFML3, ONECUT2, OPN3, OSTM1, OTULIN, PAG1, PALLD, PARD6G, PARP10, PARP12, PARP14, PARP2, PARP8, PARPBP, PBK, PCDH20, PCDH7, PCDH8, PCDHA2, PCED1B, PCK2, PCLO, PCP4L1, PCSK6, PDCD6, PDE4D, PDK4, PDLIM2, PDXK, PDZD2, PERP, PEX13, PGR, PHLDA1, PHTF1, PIK3R1, PITX1, PJA1, PKHD1, PKIB, PKP2, PLAC8, PLAU, PLCXD2, PLCXD3, PLEKHF2, PLEKHG1, PLEKHH2, PLEKHS1, PLXND1, PM20D2, PML, PNO1, POFUT4, POLR3B, PON2, POU3F2, PPFIBP1, PPHLN1, PPM1E, PPM1K, PPP1R9A, PPP1R9B, PPP4R3B, PRC1, PRICKLE2, PRKAR2B, PRKCA, PRKD1, PRKD3, PROCR, PRODH, PROS1, PRSS16, PSRC1, PTEN, PTGES, PTPN1, PTPN12, PTPN21, PTPRG, PTTG1, QPRT, RAB27B, RAB31, RABGEF1, RACGAP1, RAD51, RAD51AP1, RAD52, RAD54B, RAMP1, RAPGEF1, RAPGEFL1, RASSF5, RBM24, RDX, REEP1, RGS2, RHNO1, RIGI, RILPL2, RIMS2, RMI2, RMND5A, RND1, RNF146, RPRM, RSPH1, RTL5, RTP4, S100A10, S100A4, SALL4, SAMD4A, SCD5, SCHIP1, SCIN, SEC14L1, SEMA3B, SEMA3E, SEMA6D, SENP1, SENP8, SEPHS1, SERPINA1, SERPINB9, SESTD1, SFR1, SGK1, SGPP1, SH3BGRL, SHMT2, SIN3A, SLC18B1, SLC1A2, SLC1A3, SLC1A4, SLC22A15, SLC25A13, SLC25A18, SLC25A46, SLC35B4, SLC38A10, SLC41A2, SLC47A1, SLC4A5, SLC6A14, SLC7A11, SLCO2A1, SLCO4C1, SLIT2, SLITRK4, SLITRK6, SMAD3, SMARCA1, SMCHD1, SMCO4, SNAI2, SNX9, SOBP, SOWAHC, SP3, SPART, SPC25, SPEF2, SPINK4, SPOCK1, SPRED1, SPRED2, SPTLC1, SRD5A1, ST8SIA4, STARD3NL, STAT1, STC2, STEAP3, STMN3, STRIP2, STXBP4, STXBP5, STYXL1, SULF2, SUSD4, SVIL, SYNPO2, SYNPO2L, SYT12, SYTL2, SYTL4, TAF5, TANC2, TAOK3, TAP1, TAP2, TARS3, TBC1D8, TBL2, TBX3, TCF7L1, TDRKH, TERF2, TEX14, TFDP1, TFPI2, TFR2, TFRC, TGFA, TGFB2, TGFBR2, TGFBR3, THBD, THBS1, THSD4, TIMELESS, TLE1, TLR2, TMEM106C, TMEM140, TMTC2, TNFAIP3, TNFAIP8, TNFRSF11B, TNFRSF12A, TOX3, TPBG, TPM1, TPST1, TPST2, TRIB2, TRIB3, TRIM14, TRIM21, TRIM25, TRIM33, TRIM45, TRIM7, TRIP13, TSPYL5, TTC7A, TTC7B, TTK, TUBB6, TUFT1, TXLNB, TYW1, UBE2E2, UBE2J1, UBE3B, UGT3A1, ULBP2, UPK3B, VANGL1, VIL1, VPS41, VPS50, WASF3, WBP11, WDHD1, WDR33, WEE1, WIPF1, WSB2, WWP1, XAF1, XK, YEATS4, YWHAG, ZBTB10, ZBTB2, ZFP36L2, ZIC2, ZMAT1, ZMYM5, ZNF253, ZNF257, ZNF385B, ZNF430, ZNF496, ZNF596, ZNF654, ZNF711, ZNF92, ZNFX1, ZNRF2, ZYX
Column: oncotarget-07-57239-s003.xlsx-Supp_Table_5-Supplemental_Table_5
Caption: of miRNA regulation (Figure 1B, panel I, II and III of the heatmap and **Supplementary Table 5**)

Paper: PMC5302986
